Paper: PMC5672813
Gene lists read by software from the paper's tables and supplementary files (Rummagene). Names were converted to human gene symbols, whatever the organism studied; row order is not kept.

Column: nihms881982.pdf-3-Unnamed_0; nihms881982.nxml--Unnamed_0
Caption: more PZMs than expected genome-wide based on their background rates (hypergeometric P<0.05/18,782 or 2.7×10-6, **Table 3**)  List of top 10 genes with recurrent non-synonymous PZMs from Group BGenes with recurrent non-synonymous PZMs from Group B found in the probands (observed), with the observed number of mosaics that are inherited (expected), as well as the hypergeometric test P-value. The genes that are expressed in the brain are highlighted in redKLF16MSANTD2POLA2SMARCA4AZGP1CNGB3HNRNPUSCN2AEPPK1CARD11
Genes (10): EPPK1, AZGP1, SCN2A, CNGB3, KLF16, SMARCA4, POLA2, MSANTD2, HNRNPU, CARD11
